Paper: PMC6861935
Gene lists read by software from the paper's tables and supplementary files (Rummagene). Names were converted to human gene symbols, whatever the organism studied; row order is not kept.

Column: ijms-20-05305.nxml--Gene_Name
Caption: of 291 transitions were monitored, corresponding to 81 specific peptides of 23 different proteins (**Table 4**)  Selected proteins for MRM validationEF1DRL3PDIA3GSTA1EZRIDPYL3GARSTSTD1THY1CLH1IPO9ENPLHS90ANNREPTGR2EF2COTL1NGALSFRP4TRFLPLMNTETNOVGP1
Genes (12): THY1 LCN2 SFRP4 IPO9 PDIA3 EEF2 EEF1D PTGR2 GSTA1 COTL1 OVGP1 TSTD1
